Paper: PMC10302540 (part 7 of 19)
Gene lists read by software from the paper's tables and supplementary files (Rummagene). Names were converted to human gene symbols, whatever the organism studied; row order is not kept.

Column: mmc6.xlsx-G7_Negative-Names_of_the_transcripts_with_Gi7_-0_02
Caption: Table S6
Genes (236): ABCA13, ACTBL2, ADAMTS16, ADAMTS3, ADCYAP1, ADH1C, ADRA2C, AIF1L, ALDH3B2, ANXA3, AP1M2, AQP2, AQP3, ARC, ASCL2, ATP10B, ATP13A5, ATP2C2, BASP1, BFSP2, BNC1, BPIFA2, C1orf116, C2CD4B, CACNA2D2, CADM1, CAPN6, CAPN8, CARD6, CCDC28B, CCDC33, CCL8, CCNA1, CCNP, CD177, CDC50B, CDCP1, CFAP90, CHIT1, CLDN10, CLDN3, CLIC6, CNKSR1, COLEC12, CORO2B, CPVL, CRH, CST5, CTSK, CWH43, CYP26A1, CYP26C1, CYP2S1, CYP4B1, CYSLTR2, DAPK2, DCAF12L1, DDIT4L, DEFB132, DIRAS2, DTX1, EFHC2, ELAPOR2, ELF5, ENTPD8, EPHA1, EPHA6, EPHB2, EPN3, ERVFRD-1, ESRP1, ESRRB, EYA4, FABP5, FAM107A, FAM135B, FAM181B, FAM3B, FAR2, FAT2, FOLR1, FOLR3, FOXQ1, FXYD3, FXYD4, GALNT3, GALR1, GATA3, GCNT3, GDPD5, GHR, GLDN, GPBAR1, GREM1, GRHL2, GRHL3, GRIK1, GRM3, GSTM2, GSTM3, HBA1, HSH2D, HTR3B, IL1B, IL1RN, IL20, INPP5J, INSYN2B, IRX6, KCNIP1, KCNJ1, KCNJ5, KLK4, KRT19, KRT7, KY, LAMB4, LCN12, LCN2, LMO3, LPCAT2, LPL, LRAT, LRFN2, LRRTM1, LSAMP, LYPD6B, M1AP, MAT1A, MCTP2, MFSD6L, MLPH, MS4A14, MUC20, MUCL1, NAP1L2, NDP, NHLRC4, NKX6-1, NLRP2, NMRK2, NOX5, NR4A3, NRG2, NRG4, ODAM, OLFM1, OTULINL, OXCT1, PADI2, PARM1, PCP2, PCSK1N, PGGHG, PGM5, PIK3C2G, PIP, PKP3, PLA1A, PLA2G3, PLA2G4A, PLEKHB1, PLXNA4, PPP1R14C, PPP1R1A, PPP2R2B, PROM2, PRR15, PRR35, PSG5, PTGS1, PTPRD, PXDNL, PYCARD, RASGRP1, RASSF6, RBBP8NL, RGS2, RIMS1, ROR2, RSPO3, RTP2, RYR1, S100A14, S100A5, SDK1, SGCD, SH2D3A, SHB, SHISAL1, SIX1, SIX4, SLC14A2, SLC38A8, SLC4A11, SLC6A12, SLC6A2, SLC9A4, SLCO4A1, SLPI, SNCAIP, SOX5, SOX8, STXBP5L, STXBP6, SUSD4, SYBU, SYK, SYNE4, SYT1, TBX3, TCHH, TESPA1, TMC5, TMEM108, TMEM125, TMPRSS11A, TMPRSS4, TNFRSF14, TPSB2, TRPM3, TRPM5, TSLP, UCP2, UCP3, UGT1A6, UNC13C, UNC5D, VWA2, WFDC2, WSCD2, ZNF208, ZNF385D, ZNF676, ZNF682, ZNHIT2

Column: mmc6.xlsx-G7_Positive-Names_of_the_transcripts_with_Gi7_0_01
Caption: Table S6
Genes (879): AADAT, ABCA8, ABCC2, ABCC3, ABCC4, ABCC6, ABCD2, ABHD2, ABLIM1, ABLIM3, ACAN, ACBD5, ACE, ACE2, ACLY, ACOT7, ACOX2, ACSBG1, ACSBG2, ACSF2, ACSM2A, ACVR1C, ACY1, ACY3, ADAM12, ADAM2, ADAM9, ADAMTS2, ADAMTSL1, ADAMTSL4, ADCY5, ADCY7, ADGRA1, ADGRG6, ADH6, ADM, AFF3, AGAP3, AGMAT, AGPAT5, AGT, AHCY, AHCYL2, AHNAK2, AKR1C3, AKR7A3, ALB, ALDH1L1, ALDH1L2, ALDOB, ALKAL2, ALPK2, ALS2CL, AMN, AMOT, ANK2, ANKRD29, ANO3, ANOS1, ANPEP, ANTXR2, APLP1, APOA1, APOE, APOM, ARL9, ARMC9, ARMH4, ARNT2, ARSI, ARSJ, ARSL, ART4, AS3MT, ASB9, ASPDH, ASPG, ASPHD1, ASXL2, ATP10A, ATP11A, ATP13A4, ATP1A3, ATP2A1, ATP6V1B1, ATP6V1C2, ATP6V1G3, AVPR1A, B3GNT4, B4GALNT2, B4GALNT4, BAALC, BBOX1, BDKRB1, BHMT, BIN1, BIRC7, BKGD, BOK, BPHL, BST2, BTNL8, C10orf67, C12orf75, C16orf89, C1QL1, C1QTNF12, C2orf72, C4A, C4BPB, C5, C5AR2, C6, CA10, CACNA1H, CACNB2, CADM3, CALB1, CALCA, CALCR, CAMKK2, CASR, CASTOR2, CAV2, CCBE1, CCDC150, CCDC178, CCDC89, CCL19, CCL20, CCN2, CCNI, CCNI2, CD79A, CDA, CDC14C, CDCA2, CDH12, CDH2, CDH3, CDH6, CDHR2, CDHR5, CDYL2, CECR2, CEMIP, CENPA, CERK, CES3, CFTR, CGREF1, CHL1, CHML, CHRM1, CHRM4, CHRNB2, CIT, CKAP2L, CLDN16, CLDN2, CLEC18A, CLEC18B, CLEC18C, CLEC2L, CLGN, CLIC3, CLIC5, CLMB, CLNK, CLTRN, CMBL, CNDP1, CNTNAP5, COBL, COL10A1, COL6A1, COL8A1, COL9A2, COLEC11, COMP, CORO2A, COX7A1, CPLX1, CPS1, CR1, CRABP1, CRB2, CRIM1, CRIPTO, CRIPTO3, CRLF1, CRYM, CSPP1, CTHRC1, CTSV, CTTNBP2, CUBN, CXCL13, CXCL14, CYP17A1, CYP1B1, CYP24A1, CYP27B1, CYP3A4, CYP3A5, CYP3A7, CYP4A11, CYP4F3, CYP8B1, CYS1, DAND5, DDC, DDN, DDO, DENND5B, DEPDC7, DEPP1, DEPTOR, DGKB, DHDH, DHRS2, DHRS4, DHRS4L2, DIAPH3, DIO1, DIP2C, DISP2, DLGAP1, DLGAP2, DMD, DMPK, DMRT2, DNAH5, DNAI3, DNAJC12, DNAJC22, DNAJC6, DNASE1, DNM1, DOCK10, DOK4, DOK6, DOK7, DPEP1, DPF3, DPP4, DPYS, DRD2, DSCAML1, DSG2, DUOX2, DUSP9, DYNLT3, EBF2, ECHDC3, ECHS1, EEF1A2, EEF1AKMT3, EFEMP1, EFEMP2, EFHD1, EFNA5, EFS, EIF3C, ELMOD1, ELOVL5, EMP3, ENOX1, ENPEP, ENPP3, ENPP6, ENTPD5, EPB41L5, EPS8, ERICH4, ERRFI1, ESPL1, ESRRG, ETV1, ETV4, ETV5, EXOC3L4, EXT1, FAH, FAM114A1, FAM13C, FAM151A, FAM86B1, FAM86B2, FBLN7, FBXO17, FBXO21, FCAMR, FER1L6, FERMT1, FGF1, FGF11, FGF14, FGFR3, FGFR4, FIGN, FKBP5, FLG, FLNC, FLT3, FMN2, FMO5, FNDC1, FOLH1, FOXD1, FOXD2, FOXI1, FOXI2, FRMD7, FSTL1, FTCD, FUOM, FUT6, FZD7, GAD1, GALK1, GALNT10, GALNT17, GALNT9, GAMT, GAS2, GBA3, GCHFR, GCNT2, GCSH, GDA, GDF1, GDF6, GDPD3, GFAP, GFPT2, GGACT, GGH, GGT1, GJB2, GJD2, GK, GK3, GLIS3, GLUD1, GLUD2, GLYAT, GLYATL1, GMCL1, GNG12, GOLIM4, GP1BA, GPD1, GPR176, GPRC6A, GPSM1, GPT, GPX3, GRAMD2A, GREB1, GRIP2, GRTP1, GSTA1, GULP1, HAAO, HABP2, HAO2, HAVCR2, HCAR1, HCAR2, HCAR3, HCN2, HEPACAM2, HHATL, HIPK2, HIPK3, HMGCLL1, HNF1A, HNF4A, HNF4G, HOXA10, HOXA11, HOXA13, HOXA3, HOXA5, HOXA6, HOXA7, HOXA9, HOXC10, HOXC6, HOXC8, HOXC9, HPCAL4, HPD, HS6ST3, HSD17B11, HSD17B2, HSPA12A, HSPA8, HSPD1, ICAM3, ICAM4, ICAM5, IDO1, IFFO1, IGDCC4, IGF1, IGF2BP1, IGF2BP2, IGF2BP3, IGFBP1, IGSF11, IL12B, IL13RA2, IL17RB, IL17RE, IL18, IL1RAP, IL32, IL6R, IL6ST, IL7R, INA, INHBE, INSC, INSRR, IP6K3, IQSEC3, ITGA8, ITGB3, ITGB8, ITGBL1, IYD, JADE1, JCHAIN, JPH1, JPH2, KATNAL1, KCNC1, KCNC3, KCNC4, KCNG3, KCNH2, KCNK10, KCNMA1, KCNN1, KHDRBS3, KHK, KIAA1210, KIAA1755, KIF21A, KIRREL1, KISS1, KLB, KLF7, KLHL23, KLHL38, KLK6, KMO, KNDC1, KNL1, KREMEN2, KRT80, KRTAP5-8, LACTB2, LAMA1, LBH, LDAF1, LDLR, LEF1, LEFTY1, LEFTY2, LGALS2, LGR4, LIME1, LIMS1, LIMS3, LMX1B, LNPK, LOX, LPAR1, LRFN5, LRP2, LRP4, LRRC2, LRRC24, LRRC34, LRRC55, LRRC8E, LRRN4, LTK, LYPLA1, MAB21L3, MAF, MAFA, MAMSTR, MAOB, MAP1LC3C, MAP3K20, MAPRE3, MAPT, MASP1, MATN3, MCCD1, MDK, MEGF11, MEIOC, MFAP5, MGAT5, MIOX, MISP, MME, MMP11, MMP16, MOB3B, MRO, MSI1, MSRA, MT1E, MT1F, MT1G, MT1H, MT1X, MTFR1, MXRA8, MYBPC3, MYLK, MYLK3, MYOM3, MYRF, N4BP2L1, NACAD, NAPSA, NAT8, NAV3, NBEAL1, NCKAP5, NDNF, NDRG4, NEK6, NELL1, NETO1, NFASC, NGEF, NHS, NINJ2, NKAIN1, NKAIN4, NLGN1, NLRP6, NOL3, NOL4, NOX4, NPC1L1, NPHS1, NPNT, NPR2, NPR3, NPTX1, NQO1, NR1I3, NRG3, NRIP3, NRK, NRTN, NRXN2, NSG1, NT5E, NTN3, NTNG2, NUGGC, NXNL2, NXPH2, NXPH4, ODAD2, OIT3, OLFM4, OLR1, OPLAH, OPN3, OR51E2, OSBPL6, OSBPL8, OTC, OXER1, P2RX6, P4HA1, P4HA2, PAH, PALM, PAPLN, PAQR4, PAQR5, PBLD, PCDH20, PCDHB11, PCDHGB1, PCK1, PCK2, PCNX4, PCOLCE2, PDE10A, PDE7A, PDLIM2, PDSS1, PDZD7, PDZK1IP1, PDZRN4, PEPD, PGR, PHF21B, PHYHIP, PI16, PIPOX, PITPNM3, PLA2R1, PLAAT5, PLAG1, PLCD3, PLCL1, PLD1, PLD5, PLEKHA8, PLEKHB2, PLEKHH2, PLP1, PLPP4, PLPPR1, PLPPR4, PNCK, PNMA2, PNPLA3, PODXL, PODXL2, POSTN, PPFIA4, PPM1E, PPP1R12B, PPP1R1B, PPP1R1C, PRKCA, PRKG1, PRKG2, PRLR, PROC, PROM1, PRR11, PRRX2, PRSS12, PRX, PSAT1, PSCA, PSD3, PTGDS, PTGS2, PTPRO, PWWP3B, PXMP2, PYCR1, RAB11FIP3, RAB3B, RAET1E, RARRES2, RASA4, RASSF4, RBP4, RDH12, RDH5, REEP1, REEP2, REEP6, REN, RGS9BP, RHBDL1, RHBDL3, RHOBTB1, RIDA, RIMS2, RIMS3, RNASE4, RNF157, RNF183, RNF186, ROBO2, RPLP0, RPS4Y1, RSKR, RUNDC3A, RXFP1, RXRG, SACK1D, SALL1, SARDH, SCD, SCN8A, SCN9A, SCTR, SCUBE1, SCUBE3, SDC1, SEC23A, SEMA3C, SERHL2, SERPINA6, SERPINF2, SEZ6L2, SFMBT2, SFRP2, SFTPB, SGCA, SGCE, SH2D4A, SH2D7, SHANK1, SHMT2, SHOC1, SIM2, SLC12A3, SLC13A3, SLC16A1, SLC16A12, SLC16A9, SLC23A1, SLC23A3, SLC24A3, SLC25A15, SLC25A21, SLC25A42, SLC25A43, SLC26A4, SLC26A6, SLC27A2, SLC28A1, SLC2A9, SLC30A2, SLC34A2, SLC34A3, SLC35F2, SLC35F4, SLC37A4, SLC38A3, SLC39A14, SLC39A5, SLC3A1, SLC47A2, SLC49A3, SLC4A1, SLC4A3, SLC51A, SLC51B, SLC5A10, SLC5A12, SLC7A13, SLC7A7, SLC7A9, SLC8A1, SLIT1, SLIT2, SLITRK4, SMIM24, SMPDL3A, SNTA1, SNTB1, SNX10, SNX30, SORBS1, SOWAHA, SOX15, SPAG5, SPATA17, SPEG, SPINK1, SPMIP5, SPOCK1, SPOCK2, SPON2, SPP1, SRARP, SRRM3, SRRM4, SSTR5, ST3GAL1, ST6GAL2, STEAP1, STEAP2, STMN3, STOX1, STRA6, SUGCT, SULF1, SUSD3, SVIL, SYCP2, SYN2, SYT10, SYT2, SYT9, SYTL5, TAFA5, TBATA, TCL1B, TCP11, TENM2, TENM4, TEP1, TG, TIMD4, TINAG, TKTL1, TLL2, TMEM106A, TMEM132B, TMEM132E, TMEM145, TMEM150B, TMEM174, TMEM200B, TMEM200C, TMEM255A, TMEM35A, TMEM52B, TMEM59L, TMEM98, TMIE, TMOD4, TMPRSS11D, TMPRSS3, TMPRSS5, TMTC1, TNFSF10, TNN, TNNI3K, TPRG1, TRHDE, TRIM14, TRIM6, TRNP1, TRPC6, TSPAN12, TTC38, TTC39B, TUBB3, TYMS, TYRO3, UBE2E2, UGCG, UGT2A1, UGT2B28, UGT2B4, UNC13A, UNC5C, UNC80, UPB1, UPP2, USP46, USP6NL, UTP20, VAX2, VEGFD, VGF, VNN1, VSIG2, VSIG8, VSTM2L, VTN, WDR35, WFIKKN2, WIPF3, WNK1, WNT10B, WNT8B, XPNPEP2, XYLB, ZFY, ZIC3, ZNF488, ZNF521, ZNF750, ZNF804A

Column: mmc7.xlsx-G1_Negative-Names_of_the_transcripts_with_Gi1_-0_014
Caption: Table S7
Genes (563): ABCA12, ABCC2, ABCC3, ABLIM3, ACAN, ACAP1, ACTG2, ADAM8, ADAMDEC1, ADAMTS10, ADAMTS14, ADAMTS4, ADAMTS7, ADGRE1, ADM, ADORA3, AGAP2, AHNAK2, AICDA, AIM2, ALDOC, ALOX15B, ALOX5, ALPK2, ANGPT2, ANGPTL4, ANXA13, AOAH, APBB1IP, APLN, APOB, APOBEC3G, APOBEC3H, APOC1, APOC2, AQP9, ARHGAP22, ARHGAP30, ARHGAP9, ARHGEF39, ARRDC5, ASPHD1, ASPM, ATP8B3, AURKB, AVPR1B, BATF, BCL2A1, BHLHE41, BIRC3, BIRC5, BIRC7, BTBD16, BTK, BUB1, C11orf21, C19orf33, C1QA, C1QB, C1QC, C1QL1, C1QL4, C1orf162, C2, C3, C4A, C5orf46, CA9, CADM3, CALHM6, CAPN11, CAPN12, CARD11, CARD9, CARMIL2, CAVIN3, CCDC150, CCDC88B, CCL18, CCL20, CCL4, CCL4L2, CCL5, CCN5, CCNA2, CCR5, CD1D, CD2, CD200R1, CD244, CD247, CD27, CD300A, CD300C, CD300LF, CD37, CD3D, CD3E, CD3G, CD48, CD5, CD52, CD5L, CD6, CD68, CD7, CD70, CD72, CD84, CD86, CD8A, CD8B, CD96, CDC25C, CDC45, CDCA2, CDH4, CDH6, CDH8, CDHR1, CDHR5, CDK18, CDKN2A, CENPA, CEP55, CES3, CES4A, CFAP74, CFAP96, CGREF1, CHI3L2, CHIT1, CHST13, CIMAP1B, CLEC12A, CLEC18A, CLEC18C, CLEC7A, CLMB, CLRN3, COL1A1, COL23A1, COL5A3, CORO1A, COXFA4L2, CP, CREB3L3, CRTAM, CSF3R, CSPG4, CST7, CSTA, CTHRC1, CTLA4, CTSW, CXCL10, CXCL11, CXCL13, CXCL5, CXCL9, CXCR3, CXCR4, CXCR6, CYP21A2, CYP2J2, CYP3A5, CYTH4, DCANP1, DEF6, DEPDC1, DIRAS2, DLGAP5, DLK2, DLX1, DLX5, DNAH11, DNAJB13, DNAJC5B, DOC2A, DOCK2, DOK2, DOK3, DPEP2, DTHD1, E2F2, E2F8, EBI3, EGLN3, ENO2, ENPP3, EOMES, EPO, EPS8L3, ESM1, ETV7, EVI2A, EVI2B, EXOC3L4, F12, F2, FABP6, FABP7, FAM111B, FAM163A, FAM78A, FASLG, FATE1, FCER1G, FCGR1A, FCGR2B, FCGR2C, FCGR3A, FCHO1, FCRL3, FCRL6, FERMT3, FGD2, FGG, FKBP10, FMNL1, FPR3, GABRD, GABRE, GAL3ST1, GAL3ST4, GAPT, GAS2L3, GBP5, GDF6, GFI1, GLIS1, GNLY, GNRH1, GOLGA7B, GPR15LG, GPR174, GRIK3, GSTA1, GTSE1, GUCA2B, GZMA, GZMB, GZMH, GZMK, GZMM, HAMP, HAPLN1, HAPLN3, HAPLN4, HAVCR1, HAVCR2, HHLA2, HILPDA, HJURP, HK2, HK3, HLA-DOB, HLA-DQB1, HLA-DQB2, HLA-G, HMOX1, HPCA, HRH2, HS3ST2, HSD17B3, HSF4, HSPA6, HTR6, HTRA4, ICOS, IDO1, IFNG, IGFBP3, IGLON5, IGSF6, IKZF1, IL10RA, IL12RB1, IL18RAP, IL20RB, IL21R, IL22RA1, IL2RB, IL32, IL4I1, INHBB, IQGAP3, IRF4, ISG20, ITGAD, ITGAL, ITGAX, ITGB2, ITK, JAK3, JAKMIP1, KCNK3, KCNK9, KCNN1, KIAA0319, KIF14, KIF18B, KIF20A, KIF21B, KIF4A, KISS1R, KLHL6, KLRB1, KLRK1, KRABD3, LAG3, LAIR1, LAMA4, LAPTM5, LAT, LAT2, LCP2, LGALS12, LGALS2, LGI4, LILRA4, LILRA6, LILRB1, LILRB2, LILRB3, LILRB4, LOX, LOXL2, LPCAT1, LSP1, LST1, LTA, LTB4R, LY86, LY9, LYZ, MAP4K1, MAP7D2, MATK, MCHR1, MCM10, MELK, MILR1, MKI67, MMP9, MOGAT3, MS4A14, MS4A6A, MS4A7, MSC, MTCL1, MUC12, MYBL2, MYEOV, MYO1F, MYO1G, MYO3A, NCAPG, NCF1, NCF4, NCKAP1L, NDC80, NEIL3, NEK6, NETO2, NKAIN1, NKG7, NNMT, NOD2, NOL3, NPTX2, NRXN2, NUF2, NXPH4, OLFML2B, OR51E1, OSCAR, OTOA, P2RX7, P2RY10, P4HA3, PADI1, PARP15, PARVG, PATL2, PCLAF, PCSK6, PDCD1, PERM1, PFKFB4, PGF, PGGHG, PIK3R5, PIK3R6, PIMREG, PKMYT1, PLA2G2D, PLA2G7, PLCB2, PLD4, PLEK, PLEKHN1, PLIN2, PLK1, PLPPR5, PLXDC1, PMCH, PNCK, PNMA2, POU2F2, POU5F1, PPDPFL, PPFIA4, PRAM1, PRF1, PRG2, PRIMA1, PRR7, PRSS53, PSORS1C1, PSORS1C2, PSTPIP1, PTGDR, PTHLH, PTPN22, PTPN7, PTPRCAP, PTPRN, PTTG1, PVRIG, PYHIN1, QRFPR, RAB42, RAC2, RASAL3, RASD2, REG1A, RFX8, RGS1, RHEX, RHOH, RNASE2, RNASET2, RRM2, RUFY4, RUNX3, SAMD3, SAP30, SASH3, SCARB1, SCD, SCG2, SCGN, SCNN1D, SDS, SELPLG, SEMA5B, SEZ6L2, SH2D1A, SH2D2A, SH2D5, SIGLEC1, SIGLEC10, SIGLEC8, SIGLEC9, SIRPB2, SIRPG, SIT1, SLA2, SLAMF6, SLAMF7, SLAMF8, SLC16A3, SLC17A2, SLC17A3, SLC17A4, SLC17A9, SLC1A3, SLC28A1, SLC2A5, SLC37A2, SLC6A3, SMIM43, SNX20, SOX11, SPAG4, SPC25, SPI1, SPINK13, SPN, ST8SIA4, STAC3, STAMBPL1, STAT4, STC2, TBC1D10C, TBX15, TBX21, TENM1, TESPA1, TEX11, TEX15, TFR2, TGFBI, THEMIS, TIGIT, TIPE2, TLR8, TMC8, TMEM45A, TMEM74B, TMEM91, TMEM92, TNFAIP6, TNFRSF18, TNFRSF25, TNFRSF4, TNFRSF6B, TNFRSF9, TNFSF12-TNFSF13, TNFSF13B, TNFSF14, TNFSF9, TNIP3, TOP2A, TPSAB1, TPSB2, TPX2, TRAT1, TREM2, TRIB3, TRIM15, TRIM9, TROAP, TRPA1, TRPM2, TUBA3D, TUBA3E, TYMP, TYROBP, UBASH3A, UBD, UBE2C, UGT1A1, UGT1A3, UHRF1, UNC13D, UNC5A, USH1C, VAV1, VEGFA, VIM, VSIG1, VWCE, VWF, WAS, WDFY4, XCL1, XCL2, ZAP70, ZBP1, ZNF683, ZNF831

Column: mmc7.xlsx-G1_Positive-Names_of_the_transcripts_with_Gi1_0_02
Caption: Table S7
Genes (294): ABCA13, ABCA4, ACP3, ADGRF1, ADGRF3, ADH1B, ADH1C, AIF1L, ALDH1A2, ALDOB, ANGPTL1, ANKRD2, ANO5, ANXA3, AQP2, AQP6, ARL4D, ARMH4, ASPNAT, ATP6V0A4, ATP6V0D2, ATP6V1B1, ATRNL1, B4GALNT2, B4GALNT3, BDH1, BMP7, BMPR1B, BSPRY, C16orf89, C1orf116, C7, CALB1, CASR, CCBE1, CCDC181, CDC50B, CDH3, CEL, CHGB, CHL1, CHRDL1, CKMT1B, CKMT2, CLCNKA, CLCNKB, CLDN16, CLDN19, CLNK, CLUL1, CNKSR1, CNTN1, CNTN3, COL26A1, COL4A6, CR2, CRHBP, CRIPTO, CRYAA, CTXN3, CWH43, CYP17A1, DCN, DDN, DEFB1, DIO1, DIRAS1, DMRT2, DNASE1, DNER, DPP6, DUSP15, DUSP9, EGF, EHF, ELF5, ENTPD3, EPB41L4B, EPCAM, EPN3, ERBB4, ERP27, ESRP1, ESRRB, ESRRG, F11, FA2H, FABP1, FAM167A, FAM169A, FAM3B, FAXC, FBXO2, FER1L6, FGF9, FLRT1, FMN2, FOLR3, FOXA3, FOXI2, FOXJ1, FREM1, FSTL4, FYB2, GAL3ST3, GALNT17, GATA3, GCOM1, GGT6, GPC3, GPC5, GRHL2, GRIK5, GRM1, HCAR1, HMGCS2, HOXB9, HPD, HS6ST2, HS6ST3, HSD11B2, HSPA2, HSPB7, INPP5J, INSRR, INSYN1, IRX1, IRX2, ITLN1, IYD, KBTBD12, KCNE1, KCNIP1, KCNJ1, KCNJ10, KCNJ13, KLHL14, KNG1, KRT7, L1CAM, LAD1, LCN2, LIPH, LMO3, LONRF2, LRRC2, LRRN2, LSAMP, LYPD6, LYPD6B, MAB21L4, MAL, MAL2, MAP3K15, MAPK4, MCCD1, MCOLN3, MFSD6L, MPP7, MRAP2, MT1G, MT1H, MYO3B, NDNF, NEXMIF, NIPAL1, NOS1, NOS1AP, NPHS1, NRK, NTNG1, OGDHL, OLFM4, OVOL1, OXGR1, PACRG, PAK6, PAPPA, PAPPA2, PCDHA12, PCP4, PDE1A, PHYHD1, PIGR, PLG, PLPP4, PLPPR1, PPP1R1A, PPP1R1B, PPP1R36, PRDM16, PROM1, PROM2, PROX1, PROZ, PRR15, PRR15L, PRRG2, PTGER1, PVALB, RAB25, RANBP3L, RASL11B, RASSF10, RBM11, RHCG, RIMBP2, RNF150, RPS6KA6, S100A2, SACK1F, SCIN, SCN2A, SCN2B, SCNN1A, SCNN1B, SCNN1G, SERPINA4, SERPINA5, SFRP1, SH3GL2, SHISA2, SHOC1, SIAH3, SIM1, SIM2, SIX4, SLC12A1, SLC12A3, SLC13A2, SLC13A3, SLC14A2, SLC16A7, SLC22A8, SLC26A7, SLC29A2, SLC2A12, SLC30A2, SLC34A1, SLC36A2, SLC38A3, SLC38A4, SLC4A1, SLC4A11, SLC52A3, SLC5A2, SLC60A1, SLC7A8, SLC9A2, SLC9A3, SMOC1, SOSTDC1, SOWAHA, SPTBN2, STAC2, STAP1, STK32A, STK33, SUSD4, SYNE4, SYT7, TACSTD2, TAGLN3, TCEAL2, TFAP2A, TFAP2B, TFCP2L1, TJP3, TMC4, TMEM213, TMEM45B, TMEM52B, TMEM61, TMEM72, TMPRSS2, TMPRSS4, TNNC1, TNNI1, TNNT2, TOX3, TRPV6, TSPAN8, TUBB2B, UCHL1, UMOD, UNC13C, UNC5D, VAT1L, VTCN1, WNK4, WNT7B, WNT9B, WSCD2, XPNPEP2

Column: mmc7.xlsx-G2_Negative-Names_of_the_transcripts_with_Gi2_-0_01
Caption: Table S7
Genes (884): A1CF, ABAT, ABCA8, ABCB1, ABCC2, ABCC4, ABCC6, ABCG2, ABHD1, ABHD6, ABLIM3, ABO, ACAA2, ACAD11, ACADL, ACADM, ACADSB, ACAT1, ACE2, ACER2, ACMSD, ACOT4, ACOX2, ACSL1, ACSM2A, ACSM2B, ACSM3, ACSM5, ACSS3, ACY3, ADAM22, ADCY5, ADGRG6, ADGRV1, ADH6, ADIRF, ADM2, ADSS1, AFF3, AFM, AGMAT, AGMO, AGT, AGTR1, AGXT, AGXT2, AIF1L, AJAP1, AK7, AKAP6, AKR7A3, AKR7L, ALB, ALDH1A1, ALDH1L1, ALDH3A2, ALDH4A1, ALDH6A1, ALDH8A1, ALDOB, ALKAL2, ALPI, ALPK2, ALPL, AMDHD1, AMIGO1, AMN, AMOT, ANGPTL3, ANK1, ANK3, ANKS4B, ANO3, ANO4, ANPEP, ANXA13, AOX1, APLNR, APOLD1, APOM, APOOL, AQP1, AQP4, AQP7, AR, ARHGAP24, ARHGAP28, ARHGAP42, ARHGEF16, ARHGEF37, ARPP21, ARSF, ARSL, ASPA, ASPDH, ASPG, ASRGL1, ASXL3, ATE1, ATOH8, ATP11A, ATP13A4, ATP7B, AVPR1B, AZGP1, BAIAP2L2, BARX2, BBOX1, BCL2, BCO1, BDNF, BEX5, BHMT, BHMT2, BICC1, BKGD, BMP2, BMP5, BPHL, BSPRY, BTBD8, BTNL9, C14orf180, C1QL4, C1orf115, C1orf210, C6, CA4, CABLES1, CABP1, CACNA2D1, CALCRL, CASP12, CASQ2, CASR, CAVIN2, CCDC148, CCDC150, CCDC158, CCDC178, CCDC198, CCDC85A, CCL15, CCND1, CCSER1, CD300LG, CD36, CDC14C, CDCA2, CDH13, CDH16, CDH2, CDH4, CDH6, CDHR2, CDHR5, CDK18, CDKL1, CDKL5, CDON, CEACAM1, CENPV, CEP43, CES3, CFAP126, CGN, CGREF1, CHAD, CHDH, CHRM3, CHST13, CHST9, CIB4, CIMIP6, CIT, CLCN5, CLDN10, CLDN2, CLEC18A, CLEC18B, CLEC18C, CLIC4, CLIC5, CLRN3, CLTRN, CMBL, CNDP1, CNDP2, COBL, COL19A1, COL23A1, COL25A1, COL4A3, COL4A4, CPA3, CRB3, CREB3L3, CRHBP, CRIP3, CRY2, CRYL1, CRYM, CRYZ, CSDC2, CSMD1, CTXN3, CUBN, CX3CL1, CX3CR1, CXCL14, CYB5A, CYP17A1, CYP27A1, CYP2C8, CYP2J2, CYP3A4, CYP3A7, CYP4A11, CYP4X1, CYS1, CYYR1, DAB2, DACH1, DACT2, DAO, DCDC2, DDAH1, DDC, DDI2, DDO, DENND11, DEPDC7, DGKB, DGKH, DGKI, DHDH, DHTKD1, DIP2C, DIRAS2, DMGDH, DMRTA1, DNAH7, DNAI7, DNAJC22, DNASE1L3, DOC2A, DOK6, DPEP1, DPF3, DPP4, DPYS, DRC3, DSCAML1, DSEL, DYNC2H1, EBF3, ECHDC3, ECRG4, EDAR, EDN1, EDN2, EDNRB, EFNB2, EHHADH, ELOVL7, EMCN, EMX2, ENAM, ENPEP, ENPP2, ENPP3, ENPP5, ENPP7, ENTPD2, ENTPD5, ENTPD8, EPAS1, EPCIP, EPHA4, EPHA7, EPHX2, ERBB3, ERICH4, ERICH5, ESM1, ESPN, ESRRG, ETNK2, EVPLL, EXOC3L2, EXOC3L4, EXOC6B, F11, F2RL1, F2RL3, FAAH, FABP1, FABP4, FAM107A, FAM110C, FAM149A, FAM151A, FAM227B, FAM47E, FAM86B2, FANCC, FAT4, FBP1, FBXL16, FBXO15, FCAMR, FCN2, FCN3, FGD5, FGFBP2, FGFR3, FHIP1A, FHL5, FLRT3, FLT1, FMO1, FMO2, FNIP2, FOLR1, FOSB, FOXP2, FRAS1, FREM1, FREM2, FRMD1, FRMD3, FRMPD1, FRMPD2, FTCD, FUT3, FUT6, FZD1, FZD4, FZD5, G6PC1, GABRB3, GABRG1, GABRQ, GALNT14, GALNT15, GALNT9, GAREM1, GAS2L3, GATM, GBA3, GC, GDA, GDF6, GGT1, GGTLC1, GGTLC2, GHR, GIPC2, GJB1, GK, GK3, GLB1L, GLIS1, GLTPD2, GLUD2, GLYAT, GLYATL1, GPD1, GPER1, GPHRB, GPIHBP1, GPM6A, GPT, GPX3, GRIA4, GRIK3, GRM5, GSTA1, GSTA2, GUCA2B, GYPA, HAAO, HAO2, HAVCR1, HAVCR2, HECW2, HGD, HHLA2, HIBCH, HIPK2, HLF, HMCN1, HMGCLL1, HMGCS2, HNF1A, HNF4A, HNF4G, HOGA1, HOOK1, HPN, HRH2, HSD11B2, HSD17B13, HSD3B2, HSPA4L, HUNK, ID4, IHH, IL17RB, IL17RD, IL33R, IL6R, IL6ST, ILDR2, IMPA2, INSR, INSYN2B, IP6K3, IQGAP2, IQSEC3, IQUB, IRF6, ITGA6, ITGA8, ITGA9, IYD, KBTBD11, KBTBD7, KCNAB1, KCNE3, KCNF1, KCNH6, KCNJ15, KCNJ16, KCNJ3, KCNK10, KCNK3, KCNK5, KCNMA1, KCNN1, KCNN3, KCNV1, KCTD16, KDR, KHK, KIAA1549, KIAA1958, KIF26A, KL, KLF15, KLHDC7A, KLHL23, KLHL32, KLKB1, KSR1, L2HGDH, LARGE2, LDB2, LDHD, LEAP2, LGALS2, LGALS4, LGSN, LHFPL3, LIFR, LIME1, LIN7A, LINGO4, LIPC, LMTK2, LONRF3, LPL, LRP2, LRRC19, LRRC55, LRRK2, LYG1, MACC1, MAEL, MAML2, MAOB, MAP3K13, MAP7, MAPT, MASP1, MAST4, MB21D2, MCF2, MCF2L, METTL24, MFAP3L, MGAM, MGARP, MGAT5, MIA2, MIGA1, MIOX, MLXIPL, MME, MMRN2, MOB3B, MOGAT3, MS4A2, MSRA, MTARC2, MTMR11, MUC4, MYCN, MYCT1, MYL3, MYLK4, MYO3A, MYO7B, MYO9A, MYOM3, MYOT, MYRIP, NAPSA, NAT8, NBEAL1, NCKAP5, NCR3LG1, NEBL, NECAB2, NECTIN3, NEK5, NETO1, NGEF, NHERF4, NLGN1, NLRP11, NLRP14, NLRP6, NOL4, NOS1, NOSTRIN, NPR3, NR1H4, NR2E1, NR3C2, NRG1, NRXN2, NTN4, NUGGC, NXNL2, NYX, OGDHL, OIT3, OPCML, OR2T10, OTUD7A, P2RY1, PABPC4L, PAH, PAIP2B, PANK1, PAQR5, PATJ, PAX2, PBLD, PBX1, PCCA, PCDH17, PCDHGB1, PCDHGB2, PCDHGB7, PCK1, PCOLCE2, PDE2A, PDE7B, PDGFD, PDK4, PDZD2, PDZK1, PDZK1IP1, PDZRN3, PEG10, PER3, PGA3, PGAP4, PGCKA1, PHOSPHO2, PHYHIPL, PIEZO2, PKHD1, PKLR, PKP2, PLA2G12B, PLCB1, PLCH2, PLCL1, PLEKHA7, PLG, PLIN2, PLPP1, PLPP3, PLPPR5, PLS1, PLSCR4, PLVAP, PNMA2, PNMA6A, PNPLA3, PODXL, PPARGC1A, PPP1R16B, PRAP1, PRKAA2, PRKG2, PRKN, PROC, PRODH, PRODH2, PRUNE2, PTGER3, PTH1R, PTH2R, PTPRB, PWWP3B, PXMP2, QRFPR, RAB17, RAB19, RAB3IP, RADX, RAG1, RAMP3, RAPGEF4, RAPGEF6, RASEF, RASSF6, RBP4, RBP5, RBP7, RCAN1, RCAN2, RDH12, REN, RERGL, RGCC, RGL1, RGP1, RGS5, RGS7, RGS7BP, RGS9, RHOB, RHOBTB1, RIDA, RIMKLA, RIPOR2, RIPOR3, RNASE4, RNF152, RNF186, RORC, RSKR, RTL4, RUNDC3B, S1PR1, SALL1, SAMD5, SATB2, SCGB1D2, SCGN, SCN4A, SCN4B, SCN9A, SELENOP, SEMA3D, SEMA3G, SEMA5A, SEMA5B, SEMA6A, SERPINA6, SGCB, SGSM1, SH3BGRL2, SH3YL1, SHE, SHISA9, SHMT1, SHROOM4, SLC10A2, SLC10A5, SLC10A6, SLC13A1, SLC13A2, SLC16A12, SLC16A13, SLC16A4, SLC16A9, SLC17A1, SLC17A2, SLC17A3, SLC17A4, SLC1A1, SLC22A11, SLC22A12, SLC22A13, SLC22A2, SLC22A24, SLC22A4, SLC22A6, SLC22A7, SLC22A8, SLC23A1, SLC23A3, SLC25A21, SLC25A34, SLC25A42, SLC26A1, SLC26A9, SLC27A2, SLC28A1, SLC2A2, SLC2A5, SLC2A9, SLC30A4, SLC30A8, SLC34A1, SLC34A3, SLC35F1, SLC39A5, SLC3A1, SLC44A3, SLC47A1, SLC47A2, SLC4A4, SLC51A, SLC51B, SLC5A1, SLC5A10, SLC5A11, SLC5A12, SLC5A2, SLC5A4, SLC5A8, SLC5A9, SLC6A13, SLC6A18, SLC6A19, SLC6A3, SLC7A9, SLC9A3, SLCO2A1, SLCO4C1, SLITRK4, SLITRK5, SMAD9, SMIM24, SMPDL3A, SMTNL2, SNURF, SNX29, SNX30, SOCS7, SORBS2, SORCS1, SOSTDC1, SOWAHB, SOWAHC, SOX6, SPATA18, SPON1, SPX, SST, SSTR1, ST6GALNAC3, STEAP1, STEAP2, STK32B, STUM, STXBP1, SUCNR1, SUGCT, SULT1C4, SYDE2, SYN3, SYT9, TAL2, TCN2, TEK, TEKT2, TENM1, TEX11, TEX15, TFEC, TGFBR3, THSD7B, TIMP3, TIMP4, TINAG, TLL1, TLN2, TLR3, TM4SF18, TM4SF5, TM6SF2, TMCC3, TMED6, TMEM106A, TMEM125, TMEM132D, TMEM139, TMEM150C, TMEM171, TMEM174, TMEM176A, TMEM176B, TMEM200A, TMEM220, TMEM232, TMEM252, TMEM37, TMEM38B, TMEM72, TMEM82, TMEM88, TMIGD1, TMT1A, TMT1B, TMTC1, TMTC2, TNFAIP6, TNFRSF19, TNFRSF21, TNN, TNNI3K, TNS1, TOX3, TPPP, TREH, TRHDE, TRIM10, TRIM15, TRIM55, TRIM6, TRPA1, TRPM3, TRPV4, TSPAN12, TSPAN18, TSPAN7, TTBK1, TTC22, TTLL7, TUB, UBD, UCN3, UGT1A1, UGT1A6, UGT1A8, UGT1A9, UGT2A3, UGT2B10, UGT2B7, UGT3A1, UHMK1, UNC5D, UPB1, UPP2, USH1C, USP2, USP51, VCAM1, VEPH1, VIL1, VIPR1, VWF, WDR17, WDR31, WDR72, XYLB, ZDHHC15, ZNF189, ZNF354C, ZNF366, ZNF385B, ZNF462, ZNF704, ZNF711, ZSWIM5, ZYG11A
